Paper: PMC12860116
Gene lists read by software from the paper's tables and supplementary files (Rummagene). Names were converted to human gene symbols, whatever the organism studied; row order is not kept.

Column: 40478_2025_2185_MOESM1_ESM.pdf-4-BDM_Change
Genes (27): IQSEC3 SCGN PLPPR3 CEMIP2 MOXD1 CRYAB ZNF469 IQCN NUPR1 KIF26A EFEMP1 NRXN3 ZIC2 TNFRSF14 CPNE6 KITLG CDH1 ARPP21 KIRREL3 PTPRN SVEP1 PCDH19 ECEL1 ISLR2 SAMD11 ESPN FGD6

Column: 40478_2025_2185_MOESM1_ESM.pdf-4-Eigenvector
Genes (28): CEMIP2 KIRREL3 CELF4 KALRN BCL11B B3GAT2 ARPP21 SRRM4 SLC32A1 SLC8A2 ADAMTS10 DYNC1I1 SEMA3C IQCN PPP2R2C MOXD1 KITLG PTPN5 WNT7A SCN3B CPNE6 SEL1L3 FGFBP3 NRXN3 REEP1 SYNPR LMO3 DLX6

Column: 40478_2025_2185_MOESM1_ESM.pdf-4-Degree
Genes (29): RLBP1 GPR17 RGR APOD UROC1 SP8 PLLP MTUS1 APOE PARP9 HES5 P2RX5 CRABP1 VSX1 ZFHX3 APOL6 CDH1 PAM PLA2G3 GJB1 MBP CA10 FUT1 CHDH TMEM229B CMTM5 VSTM2B CPNE7 LMTK1
